Gene lists read by software from the paper's tables and supplementary files (Rummagene). Names were converted to human gene symbols, whatever the organism studied; row order is not kept.

Genes (5): MTNR1A GABRB2 GABRA1 HTR1A MTNR1B
Column: medi-105-e47072.nxml-Table_1-Gene_symbol

Genes (25): NOS2 ICAM1 CCND1 MAPK1 IL2 IFNG AKT1 ERBB2 IL10 TGFB1 TNF NOS3 MMP2 ESR1 CASP3 CASP8 HMOX1 GSK3B EDN1 MMP9 IL6 TP53 PPARG APP VEGFA
Column: medi-105-e47072.nxml-Table_7-Gene

Paper: PMC12851763
